Paper: PMC3110801
Source: Rummagene, which extracts columns of genes from supplementary tables. Genes are given as human symbols even where the study used another organism, and not in the table's order.

Column: pone.0021012.s003.xls-Predicted_HKGs-DYNLL1
Caption: HKG datasets were selected as HKGs. In total our method predicted 510 HKGs. See **Table S1**  (XLS)  Click here for additional data file
Genes (496): AAMP AARS1 ABL1 ABLIM1 ACADVL ACO1 ACTB ACTG1 ADAMTSL2 ADAR ADD1 ADGRG1 AGPAT1 AKAP13 ALDOA ALDOC ALG3 ANAPC5 ANKS1A ANP32B ANXA11 ANXA2 ANXA5 AP3S1 APEX1 API5 APLP2 ARAF ARF1 ARF3 ARF4 ARHGAP1 ARL2 ARPC2 ARPC4 ATF4 ATG9A ATOX1 ATP1B3 ATP5F1A ATP5F1C ATP5F1D ATP5MC1 ATP5MC2 ATP5MC3 ATP5ME ATP5MF ATP5PB ATP5PD ATP5PO ATP6V0A1 ATP6V0C ATP6V1F ATP6V1G1 ATXN10 B2M BBLN BCAP31 BCAS2 BCAT2 BECN1 BMI1 BRD2 BTF3 BTN2A1 BUD31 C19orf53 CALM1 CALM2 CANX CAPN1 CAPNS1 CAPZA1 CAPZB CASC3 CCND2 CCNI CCT7 CD34 CD59 CD81 CDC42EP3 CFC1 CFL1 CHIT1 CLIC1 CLOCK CLPP CLTA CLTB CNPY2 COL6A1 COMMD4 COMT COPA COPB1 COPE COPS6 COX4I1 COX5A COX5B COX6A1 COX6B1 COX6C COX7A2 COX7A2L COX7B COX7C COX8A COXFA4 CPNE1 CSNK1E CSNK2B CSTB CTDSP2 CTNNA1 CTNNB1 CTSL CYB5R3 CYC1 DAD1 DAP DAZAP2 DDB1 DDT DDX51 DRAP1 DRG1 DUSP1 DVL3 E2F4 ECHS1 EEF1A1 EEF1D EEF2 EFR3A EIF1 EIF3F EIF3K EIF4A1 EIF4A2 EIF4G2 ELAVL3 ELOB ENO1 EPN1 ERH ERP29 ESYT1 FAM193A FCGRT FHL1 FKBP1A FOXF1 FTH1 FTL FUS GABARAP GAGE10 GAPDH GATD3 GDI1 GFUS GGT5 GLA GNAS GNL2 GOT2 GPAA1 GPR161 GPX4 GSTP1 GTPBP6 GUSB H2AZ1 H2AZ2 H2BC1 H3-3A H3-3B H6PD HDAC1 HECTD3 HEXIM1 HINT1 HLA-A HLA-C HLA-DPA1 HLA-DQA1 HLA-DQB1 HMGB1 HMGN2 HMGN3 HNRNPA1 HNRNPK HNRNPM HNRNPU HSBP1 HSD11B2 HSP90AB1 HSP90B1 HSPA8 HYAL2 ID1 IFITM1 ILK INKA2 IQGAP1 IRAK1 ISG20 ITPK1 ITSN2 JAG1 JAK1 JTB JUND KARS1 KAT6A KAT7 KDELR1 KDELR2 KHDRBS1 KPNA4 KXD1 LAMP1 LASP1 LDHA LDHB LSS LTBP4 LYPLA2 M6PR MACROH2A1 MAP2K2 MAP4 MAPKAPK2 MASP1 MAZ MDH1 MESD METAP2 MGAT1 MGP MICALL1 MLF2 MLH1 MRPS12 MSN MTA1 MYC MYH10 MYH9 MYL12B MYL6 NAA20 NACA NAP1L1 NARS1 NCOR2 NCSTN NDRG1 NDUFA1 NDUFA2 NDUFA7 NDUFB8 NDUFC1 NDUFS5 NDUFV1 NDUFV2 NEDD8 NEMP2 NHP2 NME1 NME2 NOMO1 NONO NPIPB3 NUCLEOLIN NUMA1 OTUB1 P4HB PABPC1 PABPN1 PARP1 PCBP2 PDCD6 PDLIM1 PEBP1 PFDN5 PFN1 PGD PGK1 PGM1 PHB2 PI4KA PIN1 PITPNM1 PLP2 PLXNB2 PMM1 POLR2F POLR2L PON2 PPP1CC PPP1R11 PPP2R1A PRDX1 PRDX6 PRELID1 PRKAG1 PRKAR1A PRMT1 PSEN1 PSMA1 PSMA4 PSMA7 PSMB1 PSMB2 PSMB4 PSMB6 PSMB7 PSMD11 PSMD8 PTDSS1 PTMA PTOV1 QDPR RAB1A RAB8A RAC1 RACK1 RALB RAP1B RBBP7 RBMS1 RELA RHOA RNF44 RNH1 RPA2 RPL10 RPL10A RPL11 RPL13 RPL13A RPL14 RPL15 RPL17 RPL18 RPL19 RPL22 RPL27 RPL27A RPL28 RPL29 RPL3 RPL30 RPL31 RPL32 RPL34 RPL35 RPL36AL RPL37 RPL38 RPL5 RPL6 RPL7A RPL8 RPLP1 RPN1 RPN2 RPS10 RPS11 RPS12 RPS13 RPS14 RPS15 RPS15A RPS16 RPS18 RPS19 RPS2 RPS20 RPS21 RPS23 RPS24 RPS25 RPS27A RPS5 RPS6 RPS7 RPS8 RPS9 RPSA RRBP1 S100A10 SAP18 SDC3 SDCBP SELENOP SEPTIN7 SERPINA3 SET SF3B2 SIGMAR1 SKP1 SLC25A1 SLC25A3 SLC25A5 SLC6A8 SMYD2 SNRPB SNRPC SNRPD2 SNRPE SNRPN SNX22 SNX3 SOD1 SON SPCS1 SPCS2 SPTBN1 SRM SRP14 SRSF11 SRSF9 SSBP1 SSR2 SSR4 STAMBP STARD7 STAT1 STAT3 STK24 STOM SUB1 SUMO2 SYNCRIP TACC1 TALDO1 TAX1BP1 TBC1D10B TBC1D23 TBCB TIMP3 TLE5 TMBIM6 TMED10 TMEM106B TMEM109 TMSB10 TNNT2 TPI1 TPM3 TPR TRAM1 TRIM28 TSFM TSR2 TTC1 TUBB2A TUBGCP2 TUT1 TXN UBA1 UBAP2L UBB UBC UBE2B UBE2D2 UBE2D3 UBE2K UQCRB UQCRC1 UQCRFS1 UQCRH UQCRQ USP11 USP6NL VAMP3 VARS1 VDAC1 WARS1 WDR1 WDR82 XBP1 XPO7 YES1 YWHAB YWHAE YWHAQ YWHAZ ZBTB44 ZFP36L1 ZNF384 ZNF91

Column: pone.0021012.s003.xls-Standard_HKGs-PTDSS1
Caption: HKG datasets were selected as HKGs. In total our method predicted 510 HKGs. See **Table S1**  (XLS)  Click here for additional data file
Genes (154): ACTB ACTG1 AGPAT1 ALDOA ANP32B APLP2 ARF1 ARF3 ARF4 ARHGAP1 ARPC2 ATF4 ATP5F1A ATP5MC1 ATP5MC3 ATP5PO ATP6V1F B2M BCAP31 BTF3 BUD31 CALM1 CALM2 CANX CASC3 CD81 CFL1 CLTA COPS6 COX4I1 COX6A1 COX7A2 COX7C COX8A CSNK2B CSTB CTNNB1 CYB5R3 DAZAP2 DDT DYNLL1 EEF1A1 EEF1D EEF2 EIF1 EIF3F EIF4A2 EIF4G2 ENO1 ERH FKBP1A FTH1 FUS GAPDH GNAS GPX4 H3-3A HINT1 HLA-C HNRNPK HSP90AB1 HSPA8 ILK JUND KARS1 LAMP1 LASP1 LDHA LDHB MAZ MDH1 MLF2 MSN MYH9 MYL6 NACA NDUFV2 NEDD8 NME2 NONO NUCLEOLIN PABPC1 PFDN5 PFN1 PGK1 PHB2 POLR2L PRDX1 PSMB2 PSMB4 PSMD8 PTMA RAC1 RACK1 RHOA RPA2 RPL10 RPL10A RPL11 RPL13 RPL13A RPL14 RPL17 RPL18 RPL19 RPL27 RPL29 RPL3 RPL32 RPL34 RPL35 RPL36AL RPL37 RPL38 RPL5 RPL8 RPLP1 RPS10 RPS11 RPS12 RPS13 RPS14 RPS15 RPS16 RPS18 RPS19 RPS2 RPS24 RPS25 RPS27A RPS5 RPS9 SLC25A3 SLC6A8 SNRPD2 SOD1 SRP14 SSR2 TLE5 TMBIM6 TMSB10 TRIM28 TUBB2A TUT1 TXN UBA1 UBB UBC UQCRH USP11 YWHAB YWHAQ YWHAZ ZNF91

Column: pone.0021012.s003.xls-Putative_set-gene
Caption: HKG datasets were selected as HKGs. In total our method predicted 510 HKGs. See **Table S1**  (XLS)  Click here for additional data file
Genes (646): A2M AAMP AARS1 AATF ABL1 ABLIM1 ACADM ACADVL ACAT2 ACKR1 ACLY ACVRL1 ADAM15 ADAMTSL2 ADAR ADD1 ADD3 ADGRG1 AEBP1 AHSA1 AIF1 AKAP13 AKAP17A AKR1A1 AKR1B1 ALDOC ALG3 ANAPC5 ANXA11 ANXA2 ANXA5 AP1B1 AP2B1 AP2S1 AP3S1 APEX1 API5 APOBEC3C APP AQP3 ARAF ARF5 ARHGDIA ARHGDIB ARHGEF18 ARHGEF7 ARL2 ARL2BP ARL6IP1 ARPC3 ARPC4 ATIC ATOX1 ATP1B1 ATP1B3 ATP5F1C ATP5F1D ATP5MC2 ATP5ME ATP5MF ATP5MJ ATP5PB ATP5PD ATP5PF ATP6AP1 ATP6V0A1 ATP6V0B ATP6V0C ATP6V1G1 ATXN10 ATXN2L B4GALT3 BBLN BCAT2 BCLAF1 BECN1 BLOC1S1 BMI1 BRD2 BRMS1 BSG BTBD2 BTG1 BTG2 C1D C1QL1 CAPN2 CAPNS1 CAPZA1 CAPZB CAST CBFB CCND2 CCND3 CCNI CCT3 CCT4 CCT5 CCT7 CD151 CD34 CD36 CD3E CD40 CD46 CD59 CDA CES2 CGB7 CHD4 CHI3L2 CHIT1 CIZ1 CLIC1 CLOCK CLSTN1 CLTB CLTC CNPPD1 CNPY2 CNTN1 COL1A1 COL6A1 COMMD4 COMT COPA COPB1 COPE COX10 COX5A COX5B COX6B1 COX6C COX7A2L COX7B COXFA4 CPNE1 CPNE6 CPT1B CSK CSNK1E CTBP1 CTDSP2 CTNNA1 CTSB CTSD CTSL CYC1 CYFIP1 DAD1 DAP DAXX DBI DCTN2 DDB1 DDOST DDX5 DENND2B DHCR7 DHPS DIAPH1 DNAJB1 DNAJB6 DPYSL2 DRAP1 DUOXA1 DUSP1 DUT DVL3 E2F4 ECHS1 EFCAB14 EFR3A EIF2B2 EIF3C EIF3E EIF3G EIF3I EIF3K EIF4A1 EIF4B EIF4H ELAVL3 ELOB ENSA ERP29 ESD ESYT1 EZR FAM120A FAM193A FAS FAU FBL FCER2 FCGR2A FCGRT FDPS FEZ1 FHL1 FKBP4 FLNA FMOD FNTA FOLR1 FOS FTL FUCA1 FYN GABARAP GANAB GAS1 GATD3 GDI1 GDI2 GFUS GGT5 GLA GLO1 GLUL GM2A GMFB GNAI2 GOLGA4 GOT2 GPAA1 GPI GPNMB GPR161 GPS1 GPS2 GPX1 GRIK5 GRK2 GSTO1 GSTP1 GTF2A2 GTPBP6 GUSB H2AZ1 H2AZ2 H3-3B H6PD HADHA HAX1 HBB HDAC1 HERPUD1 HEXIM1 HGS HLA-A HLA-B HLA-DOA HLA-DPA1 HLA-DQA1 HLA-DQB1 HLA-DRA HLA-G HMGB1 HMGN2 HMGN3 HNRNPA1 HNRNPA2B1 HNRNPAB HNRNPC HNRNPD HNRNPF HNRNPH1 HNRNPL HNRNPM HNRNPU HSBP1 HSP90B1 HSPA1B HSPA5 HSPA9 HSPD1 HTR2C HYAL2 HYOU1 ID1 ID3 IER2 IFITM1 IFITM2 IGFBP7 ILF2 IMPDH2 IQGAP1 IRAK1 ISG20 ISLR ITGB1 ITPK1 JAG1 JAK1 JAM3 JOSD1 JTB JUNB KANK1 KAT6A KAT7 KDELR1 KDELR2 KHDRBS1 KIF1C KIFC3 KPNA4 KXD1 LGALS3 LGALS9 LMO1 LMTK2 LTA4H LTBP4 LYPLA2 LYZ M6PR MACROH2A1 MANF MAP1A MAP2K2 MAP3K11 MAP4 MAPK1IP1L MAPK8IP1 MAPKAPK2 MARCKS MARCKSL1 MATR3 MCL1 MCM3AP MEA1 METAP2 MFN2 MGAT1 MGP MGST2 MLEC MLH1 MORF4L2 MPRIP MRC2 MRPL23 MRPS12 MT3 MTA1 MTX1 MVK MXRA8 MYC MYH10 MYL12A MYL12B NAP1L1 NARS1 NCOR2 NCSTN NDRG1 NDUFA1 NDUFA2 NDUFA7 NDUFC1 NDUFS5 NDUFV1 NEFL NELFB NFIB NHERF2 NME1 NOMO1 NPIPB3 NPM1 NUDT3 NUMA1 ODC1 OS9 OTUB1 P4HB PABPC4 PABPN1 PAFAH1B1 PAK4 PAM PARK7 PARP1 PAX6 PAX8 PCBP2 PCCA PCGF2 PDAP1 PDCD6 PDHB PDIA3 PDIA6 PDLIM1 PEBP1 PGAM1 PGD PGM1 PHF1 PHGDH PI4KA PICALM PIM1 PIN1 PITPNM1 PLP2 PLPP3 PLSCR3 PLXNB2 PMM1 PNMT POLR1G POLR2A POLR2F PON2 PPIA PPP1CC PPP1R10 PPP1R11 PPP2CB PPP2R1A PRDX6 PRKAG1 PRKAR1A PRKD2 PRMT1 PRPH PSD PSEN1 PSMA1 PSMA3 PSMA4 PSMA5 PSMA7 PSMB1 PSMB3 PSMB5 PSMB6 PSMB7 PSMD11 PSMD3 PSME2 PTBP1 PTOV1 PTP4A2 PTPN6 PTTG1IP PUF60 QDPR RAB1A RAB8A RAN RAP1B RASSF1 RASSF7 RBBP7 RBM3 RBM8A RBMS1 RBPMS RELA RER1 RERE RFTN1 RHEB RNF10 RNF44 RNH1 RPL15 RPL18A RPL21 RPL22 RPL23 RPL26 RPL27A RPL28 RPL30 RPL31 RPL4 RPL41 RPL6 RPL7 RPL7A RPN1 RPN2 RPS15A RPS20 RPS21 RPS23 RPS28 RPS29 RPS3 RPS6 RPS7 RPS8 RPSA RRAGA RRBP1 RSL24D1 RTN4 S100A10 SAP18 SAR1A SCAMP3 SCN1B SDC3 SDCBP SDHA SEC61B SEC61G SELENOP SELENOW SEPHS2 SEPTIN7 SERPINA3 SET SF1 SF3B2 SIGMAR1 SKP1 SLC25A1 SLC25A5 SLC25A6 SLC75A1 SNRNP70 SNRPA SNRPB SNRPC SNRPE SNRPN SNX22 SNX3 SON SPAG7 SPCS2 SPTBN1 SQLE SQSTM1 SREBF1 SRF SRM SRP9 SRRM1 SRSF11 SRSF2 SRSF5 SRSF9 SSB SSBP1 SSR4 SSTR5 STARD7 STAT1 STAT3 STK24 STOM STXBP1 SUB1 SULT1A3 SUMO2 SURF1 SYNCRIP SYNGR2 SYNPO TACC1 TADA3 TAF15 TAGLN TALDO1 TAPBP TAX1BP1 TAX1BP3 TBCB TCEA1 TCF25 TCOF1 TERF2IP TIMM44 TIMP3 TJP1 TLN1 TMED10 TMED2 TMED9 TMEM109 TMEM147 TMSB4X TNNT2 TOMM7 TOP2B TPI1 TPM1 TPM3 TPMT TPR TRAF4 TRIM27 TSC22D1 TSFM TSHZ1 TTC1 TTC3 TUBB TUBB3 TUBGCP2 TXNIP UBA52 UBAP2L UBE2C UBE2D2 UBE2D3 UBE2I UBE2M UPK1A UQCRB UQCRC1 UQCRC2 UQCRFS1 UQCRQ VAMP1 VAMP3 VARS1 VDAC1 VEGFB VIM VOPP1 VPS72 WARS1 WDR1 WHR1 XBP1 XPO1 XPO7 YARS1 YES1 YWHAE YWHAH ZFP36L1 ZFPL1 ZNF146 ZNF384 ZNF592

Column: pone.0021012.s003.xls-Selected_gene_in_Non_set-gene
Caption: HKG datasets were selected as HKGs. In total our method predicted 510 HKGs. See **Table S1**  (XLS)  Click here for additional data file
Genes (44): ACO1 ANKS1A ATG9A BCAS2 BTN2A1 C19orf53 CAPN1 CDC42EP3 CFC1 CLPP DDX51 DRG1 EPN1 FOXF1 GAGE10 GNL2 H2BC1 HECTD3 HSD11B2 INKA2 ITSN2 LSS MASP1 MESD MICALL1 NAA20 NDUFB8 NEMP2 NHP2 PRELID1 RALB SMYD2 SPCS1 STAMBP TBC1D10B TBC1D23 TMEM106B TRAM1 TSR2 UBE2B UBE2K USP6NL WDR82 ZBTB44
